Source: Rummagene, which extracts columns of genes from supplementary tables. Genes are given as human symbols even where the study used another organism, and not in the table's order.

Genes (10): CD68, CD3D, MARCO, CD3E, NCOR2, KLRD1, NKG7, GNLY, LYZ, CD3G
Column: tcr-14-12-9099-supplementary.pdf-4-MS4A2_KIT

Paper: PMC12776194
